Paper: PMC7403693
Source: Rummagene, which extracts columns of genes from supplementary tables. Genes are given as human symbols even where the study used another organism, and not in the table's order.

Column: CPD-26-191.nxml--Unnamed_1
Caption: **1**  Genome-wide association study (GWAS) findings for schizophrenia and bipolar disorder from the review by Sullivan et al. [20]. Based on studies with large samples (minimum of around 10000 cases and 10000 controls) and SNP markers showing associations at genome-wide level of statistical significance (p<5×10-8). Odds Ratio; OR. Copyright (2012), with permission from Springer Nature1VRK2ZNF804APCGEM1MHCMMP16CSMD1LSM1CNNM2NT5C2AMBRA1NRGNCCDC68TCF411CACNA1CNCAN2ITIH3-ITIH4ANK3
Genes (15): VRK2, ANK3, HLA-C, NT5C2, LSM1, CCDC68, CNNM2, NRGN, AMBRA1, NCAN, ZNF804A, CSMD1, TCF4, MMP16, CACNA1C
